Paper: PMC8631178
Gene lists read by software from the paper's tables and supplementary files (Rummagene). Names were converted to human gene symbols, whatever the organism studied; row order is not kept.

Column: Table_1.xlsx-Sheet1-ID
Caption: Click here for additional data file
Genes (1654): AARS2, ABCA6, ABCB1, ABCC2, ABHD15, ABI3, ABL2, ABLIM3, ACE, ACER3, ACOT2, ACSL1, ACSL4, ACSS2, ACTR5, ACVR1B, ACVR1C, ACVR2A, ACYP1, ADA, ADA2, ADAM22, ADAM9, ADAMTS1, ADAMTS5, ADAMTSL5, ADAP2, ADCK2, ADCY3, ADCY6, ADCY9, ADD3, ADGRA2, ADGRB1, ADGRB2, ADGRD1, ADGRE1, ADGRG1, ADGRG3, ADGRV1, ADHFE1, ADISSP, ADORA2A, ADORA3, ADSS1, AEN, AFG2A, AGAP1, AGAP3, AGAP9, AGFG1, AGFG2, AGK, AGTRAP, AHNAK, AHR, AIFM3, AIG1, AIRIM, AJM1, AJUBA, AK9, AKAP5, AKIP1, ALAS1, ALCAM, ALDH1A1, ALDH1L2, ALKBH8, ALOX12, ALOX5, ALOX5AP, ALPL, AMOT, AMOTL1, ANG, ANGEL1, ANKRD22, ANKRD33B, ANKRD34B, ANKRD36, ANKRD55, ANKS1A, ANO10, ANO2, ANO5, ANXA3, APBA1, APBB2, APMAP, APOL3, APP, AR, ARG2, ARHGAP18, ARHGAP22, ARHGAP24, ARHGAP42, ARHGAP6, ARHGEF10L, ARHGEF17, ARID5A, ARK2C, ARL14EP, ARL4C, ARL6IP5, ARL8A, ARLN, ARMC12, ARMH1, ARPC5, ARPIN, ARRDC4, ARVCF, ASAP2, ASB13, ASCL2, ASF1A, ASGR1, ASPG, ASPH, ASTN2, ATL1, ATP11A, ATP11B, ATP2B1, ATP6V1C1, ATP8B4, ATP9A, AVPI1, AVPR1A, AZI2, B3GALT2, B3GAT1, B3GNT2, B3GNT5, B3GNT7, B3GNT8, B4GALT4, B4GALT5, BAHCC1, BAIAP2, BAIAP2L2, BASP1, BATF, BAZ1A, BBS1, BCL2A1, BCL3, BCL6, BEX3, BICDL1, BIN1, BIVM, BLOC1S1, BLVRA, BMERB1, BMPR1A, BMX, BNC2, BNIP1, BNIP2, BOD1, BOK, BOP1, BPI, BTBD19, BZW2, C11orf91, C17orf113, C19orf38, C19orf84, C1GALT1C1, C1orf159, C1orf21, C1orf226, C1orf54, C20orf96, C21orf91, C3AR1, C3orf70, C4B, C4orf50, C5orf63, CA4, CA8, CAB39, CACFD1, CACNA2D2, CACNA2D3, CACNB1, CACNB3, CALD1, CALHM2, CAMK2D, CAMK2N1, CAMSAP3, CAP1, CAPN12, CARD6, CARD9, CARMIL3, CASS4, CAV2, CAVIN2, CCDC102A, CCDC14, CCDC180, CCDC28B, CCDC6, CCDC68, CCDC86, CCDC88A, CCIN, CCNA1, CCND3, CCR5, CD151, CD160, CD177, CD1A, CD2, CD209, CD24, CD244, CD247, CD274, CD300E, CD300LB, CD300LF, CD33, CD4, CD52, CD53, CD55, CD59, CD63, CD70, CD81, CD82, CD86, CD8A, CD9, CDADC1, CDC123, CDC14B, CDC25B, CDC42EP1, CDC42EP3, CDH23, CDHR1, CDHR3, CDK2AP1, CDKN1C, CDKN2A, CDR2L, CEACAM1, CEACAM4, CEBPB, CEBPD, CEBPE, CEL, CELA1, CELSR2, CEP126, CEP78, CETP, CFD, CFL1, CGAS, CHCHD7, CHD7, CHDH, CHID1, CHIT1, CHKA, CHMP4C, CHMP5, CHN1, CHN2, CHRNA2, CHST10, CIMAP2, CIROZ, CISH, CKAP4, CLCN5, CLDN23, CLDN5, CLDN7, CLDN9, CLEC10A, CLEC11A, CLEC1B, CLEC2L, CLEC4D, CLEC4E, CLEC4F, CLEC4G, CLEC5A, CLIC3, CLIC5, CLIP4, CLMN, CLSTN1, CLU, CMKLR1, CMTM4, CMTM5, CMYA5, CNN3, CNTNAP1, COA4, COCH, COL17A1, COL6A1, COL6A3, COL7A1, COLGALT2, COPRS, COPZ2, COQ8B, CORO2A, CORO6, CPA3, CPAMD8, CPD, CPED1, CPNE5, CPNE8, CPOX, CPVL, CR1, CRACD, CRHBP, CRHR2, CRIM1, CRIP1, CRIP2, CRTAP, CRYBG3, CRYGS, CSAD, CSF1R, CSF3R, CSGALNACT1, CSGALNACT2, CSMD1, CST3, CST7, CTDSPL, CTF1, CTNND1, CTSA, CTSE, CTTN, CTTNBP2NL, CX3CR1, CXCL16, CXCL2, CXCR3, CXCR6, CYB561, CYB5A, CYB5R5, CYFIP1, CYGB, CYP19A1, CYP26C1, CYP2S1, CYP4F22, DAAM2, DACH1, DAGLA, DCBLD1, DCP1B, DCUN1D3, DDAH2, DDIAS, DDX47, DDX54, DENND2C, DENND6B, DGCR6L, DGCR8, DGKI, DGKK, DHCR7, DHODH, DHRS4, DHRS4L2, DHRS9, DHX32, DHX57, DICER1, DIPK1B, DLG3, DLG5, DLL1, DMRTC2, DNAH10, DNAI2, DNAJC10, DNAJC11, DNAJC13, DNAJC30, DNASE2, DNLZ, DNM3, DNPEP, DOCK10, DOCK3, DOCK7, DOHH, DOK2, DOK6, DPF3, DPH1, DPH6, DPP4, DPP7, DPYSL2, DRAM1, DRC10, DRC2, DRC9, DSC1, DST, DTHD1, DTNA, DTYMK, DUS3L, DUSP1, DUSP10, DUSP16, DUSP3, DUSP6, DUSP7, DYNC1I1, DYNC2H1, DYNLT5, DYSF, DYTN, E2F3, EBF4, ECHDC3, ECI2, EEF2KMT, EEFSEC, EFNB1, EGF, EGFL7, EHD2, EHD3, EIF2AK4, EIF3B, EIF4G3, ELMO2, ELOVL7, EMILIN1, EMILIN2, EML4, ENDOG, ENG, ENPEP, ENPP3, ENPP5, ENTPD6, EOMES, EPAS1, EPB41L2, EPB41L3, EPHB2, EPHB3, EPHX1, EPS8, ERBB2, ERCC1, ERCC2, ERCC8, EREG, ERI1, ERLIN1, ERRFI1, ESAM, ETS2, EVC, EVC2, EXOC3L2, EXOC6, EXOC6B, EXOSC4, F13A1, F2R, F2RL3, F3, FABP5, FAHD2A, FAHD2B, FAM110B, FAM135A, FAM151B, FAM177B, FAM234B, FAM50B, FAN1, FAR2, FARS2, FASLG, FBN1, FBXO41, FBXW2, FCER1A, FCER1G, FCRL6, FERMT2, FERMT3, FES, FEZ1, FFAR3, FFAR4, FGD2, FGD4, FGD6, FGFBP2, FGFRL1, FGR, FHIP1B, FIG4, FIGNL2, FKBP5, FLOT1, FLOT2, FMNL2, FMO4, FNDC3A, FNDC3B, FOLR2, FOXC1, FPR1, FPR2, FPR3, FRMPD3, FSTL1, FSTL4, FTCDNL1, FTO, FUCA1, FUOM, FXN, FXYD2, FXYD6, FYN, G6PD, GADD45B, GALNT2, GALNT6, GAS2L1, GAS7, GATA3, GBA1, GBE1, GCA, GCKR, GCNT2, GFRA2, GGACT, GGT1, GGT5, GIMAP7, GIPC3, GK, GLDN, GLOD4, GM2A, GNA12, GNA15, GNAQ, GNAZ, GNG10, GNG11, GNGT2, GNLY, GNS, GOLGA7B, GOT1, GP1BA, GP5, GP6, GP9, GPBAR1, GPC5, GPI, GPNMB, GPR137B, GPR141, GPR15, GPR160, GPR162, GPR174, GPR18, GPR20, GPR25, GPR27, GPR42, GPR55, GPR68, GPR84, GPR88, GRAMD1A, GRAMD2B, GRB10, GRB14, GRIN2D, GRINA, GSN, GSR, GSTA4, GSTP1, GUCY1A1, GUCY1B1, GYG1, GZMA, GZMH, GZMK, GZMM, H1-10, H1-3, H4C5, H6PD, HACL2, HAMP, HCN2, HDAC9, HDDC2, HDX, HEATR9, HEG1, HFE, HGF, HGH1, HHAT, HIF1A, HIP1, HIPK2, HIVEP3, HK3, HLA-DPA1, HLA-DPB1, HLA-DQA2, HMGB2, HMGN3, HNMT, HOXA1, HOXB2, HOXC4, HP, HPD, HRH2, HSD17B12, HSD3B7, HSPBP1, HTR7, HVCN1, IBA57, ICAM1, IDH2, IDH3A, IDI1, IDNK, IDUA, IER3, IFFO2, IFITM1, IGF2BP3, IGSF9B, IL12RB2, IL17RC, IL18R1, IL18RAP, IL1R2, IL1RAP, IL1RN, IL22RA2, IL27, IL27RA, IL2RA, IL2RB, IL32, IL33R, IL3RA, IL4I1, IMMP2L, INHBA, INMT, INPP4B, INPP5A, INSIG2, IRAK1BP1, IRAK2, IRAK3, IRF2BPL, IRS2, ISOC1, ITGA2, ITGA2B, ITGA4, ITGA7, ITGAM, ITGB3, ITGB4, ITGB5, ITIH4, ITPKC, ITPRIPL1, IVNS1ABP, JAG2, JAK3, JAKMIP1, JAKMIP2, JAM3, JDP2, JMY, JPH4, KAT14, KBTBD12, KBTBD6, KBTBD7, KCNC3, KCND1, KCNE1, KCNG2, KCNH7, KCNJ2, KCNMB1, KCTD1, KCTD15, KCTD17, KDM2B, KIAA1549, KIF18B, KIF19, KIF1B, KIF21A, KL, KLF11, KLF4, KLF5, KLF7, KLF9, KLHDC4, KLHL2, KLHL8, KLRB1, KLRC1, KLRC2, KLRC3, KLRC4, KLRC4-KLRK1, KLRD1, KLRF1, KLRG1, KLRK1, KMO, KNDC1, KREMEN1, KRT7, KSR1, KYNU, L3MBTL4, LAGE3, LAIR1, LAMA2, LAP3, LAPTM4B, LAS1L, LAT, LATS2, LCN2, LDB2, LDHA, LDHD, LGALS2, LGR4, LGR6, LHFPL6, LHX4, LIG4, LILRA5, LILRA6, LIMA1, LIMD1, LIMK2, LIMS1, LIPT1, LLGL2, LMTK2, LOC102723475, LPAR6, LPCAT2, LRG1, LRP1, LRPAP1, LRPPRC, LRRC75A, LRRC75B, LRRN1, LSM4, LTB4R, LTBP1, LTBP4, LTF, LURAP1L, LY6G6F, LY86, LYNX1, LYRM1, LZTFL1, LZTS1, MACIR, MAF, MAL, MANEAL, MANSC1, MAOB, MAP10, MAP1A, MAP2K6, MAP3K14, MAP4K1, MAPK14, MAPKAPK2, MAST4, MATK, MB21D2, MBLAC2, MBNL2, MCAM, MCCC2, MCEMP1, MCF2, MCF2L2, MCM3, MCM5, MCOLN2, MCOLN3, MCTP2, MCUB, MDFIC, ME3, MECOM, MED12L, MEF2C, MERTK, MEST, METTL8, METTL9, MFAP3, MFAP3L, MFSD2A, MGAM, MGLL, MGST3, MICAL3, MID2, MIER2, MILR1, MIS18A, MISP3, MKNK1, MKS1, MLKL, MLLT1, MLXIP, MMADHC, MMD, MMP17, MMP25, MMP27, MMP8, MMP9, MMRN1, MNAT1, MORN2, MORN3, MPEG1, MPIG6B, MPL, MPZ, MREG, MRM1, MRM2, MRM3, MROH6, MRPL14, MRPL37, MRPS12, MRPS2, MRPS9, MS4A14, MS4A4A, MS4A4E, MS4A7, MSR1, MSRB1, MSRB2, MSRB3, MTAP, MTCL2, MTERF3, MTF1, MTHFD1, MTMR11, MTPAP, MTSS1, MTUS1, MUC1, MXD3, MXD4, MYBL1, MYBPHL, MYCL, MYCT1, MYL12A, MYL9, MYLK, MYO10, MYO1E, MYO6, MYO7A, MYOM1, MYRF, MYRFL, N4BP1, NAAA, NAGA, NAGPA, NAIP, NANP, NAV3, NBN, NCALD, NCAM1, NCEH1, NCK2, NCKAP1, NCOA7, NCR3, NDRG2, NDST1, NDST2, NDUFA12, NDUFAF2, NECTIN2, NEDD4, NEFH, NEFL, NEGR1, NEK2, NEK3, NEU3, NEURL1, NEURL3, NEXN, NFATC2, NFE2L3, NFIB, NFIL3, NFKBIA, NHS, NHSL1, NID2, NIPAL2, NKX6-3, NLN, NLRC3, NLRC4, NMUR1, NOPCHAP1, NOS1AP, NOXA1, NPDC1, NPIPA1, NPTN, NPTXR, NR1D1, NR2C2AP, NR4A1, NRCAM, NRG1, NRGN, NRN1, NRP2, NRROS, NRXN1, NRXN2, NSG1, NSMF, NSUN7, NT5DC4, NT5M, NTHL1, NTNG2, NTSR1, NUBPL, NUCB1, NUDT13, NUDT14, NUDT5, NUDT6, NUFIP1, NUP88, NYNRIN, OAF, OLAH, OLFM4, OLFML2A, OLFML2B, OMG, OPLAH, OR52B2, OR52N1, OR52N5, OR6K3, ORAI1, OSBPL3, OSBPL5, OSCAR, OSM, OTUD1, OXCT1, OXER1, P2RX1, P2RX7, PACSIN1, PADI2, PADI4, PAG1, PAK1IP1, PAPLN, PAPSS1, PARD3, PARP10, PC, PCCA, PCDH12, PCGF3, PCID2, PCNX2, PCSK5, PCSK6, PCSK9, PCYT1A, PDCD1, PDE3A, PDE4D, PDE5A, PDGFA, PDGFC, PDGFRA, PDGFRB, PDK4, PDLIM1, PDSS1, PDZD4, PEA15, PEAK3, PECR, PEMT, PEPD, PER2, PEX10, PEX11G, PF4, PFDN4, PFKFB1, PFKFB2, PFKFB3, PFKFB4, PGAP3, PGD, PGK1, PGRMC1, PGS1, PHACTR2, PHC2, PHETA1, PHLDB2, PHOSPHO1, PHPT1, PI4K2A, PID1, PIEZO1, PIGW, PIK3AP1, PIK3CB, PIM3, PKD1, PKHD1L1, PKM, PKP2, PLA2G7, PLAAT3, PLAC8, PLBD2, PLCB1, PLCB4, PLCXD2, PLD4, PLEKHA5, PLEKHA6, PLEKHF1, PLEKHG1, PLIN3, PLIN5, PLK3, PLOD1, PLOD2, PLP2, PLPP7, PLSCR1, PLSCR3, PLXNB2, PLXNB3, PLXND1, PMAIP1, PMVK, PNMA3, PNO1, PNPLA1, PNPLA6, PNPO, PODN, POGLUT3, POLR3E, POMZP3, PON2, POP5, POR, POU2F2, PPARGC1B, PPBP, PPFIA4, PPM1M, PPM1N, PPP1R14A, PPP2R2B, PPP4R2, PPP5C, PPT2, PRDM5, PRF1, PRKAR1B, PRKAR2A, PRKAR2B, PRKCE, PRKCH, PRKG1, PRKG2, PRLR, PRMT6, PROS1, PRR5, PRRG1, PRSS23, PRTFDC1, PSTK, PSTPIP2, PTAFR, PTCRA, PTGDR, PTGDS, PTGES3L, PTGR1, PTGS1, PTPN1, PTPN12, PTPN13, PTPN4, PTPRM, PTPRO, PTRH1, PUS3, PXYLP1, PYHIN1, QDPR, QPRT, QSER1, QSOX1, QTMAN, RAB20, RAB27A, RAB27B, RAB31, RAB32, RAB3C, RAB43, RAB5IF, RABGEF1, RAC2, RADX, RAI1, RALB, RALGAPA2, RALGDS, RAP1GAP, RAPGEF4, RASAL2, RASGEF1A, RASSF4, RBM47, RBMS1, RBMS2, RBPMS2, RCHY1, RDM1, RET, RETN, RFC3, RFPL2, RFTN1, RGL4, RGPD1, RGS12, RHBDD2, RHBDF2, RHOBTB1, RHOG, RIBC1, RILPL1, RIMBP3, RIN1, RIN2, RITA1, RMDN3, RNASEH2B, RNF125, RNF144B, RNF2, RNF207, RNF208, RNF26, RORA, RORC, RPA4, RPS6KA4, RPTOR, RPUSD2, RRAS2, RTKN, RTL5, RTL6, RTN1, RUFY1, RUFY3, RUNX1, RUNX3, RUSC2, RUSF1, RYR1, S100A10, S100A12, S100A8, S100A9, S100P, S1PR2, S1PR3, S1PR5, SAMD14, SAMD15, SAMD3, SAMD4A, SAMSN1, SAMTOR, SARM1, SASH1, SBK1, SCD5, SCIMP, SCN4B, SCN5A, SCN8A, SCPEP1, SCRG1, SDC3, SDHAF3, SEC14L5, SEC24A, SEC61A2, SELL, SELP, SEMA3A, SEMA4A, SEMA6B, SEPTIN10, SEPTIN4, SEPTIN8, SERPINA1, SERPINB1, SERPINB10, SERPINE1, SERPINE2, SERPINI2, SESN2, SEZ6L, SF3B3, SFXN1, SGCB, SGSH, SGSM1, SH2D1A, SH2D1B, SH2D2A, SH3BGRL2, SH3BP5, SH3TC1, SHOC1, SHOX2, SHQ1, SHTN1, SIAE, SIDT2, SIGIRR, SIGLEC10, SIGLEC9, SIK2, SIPA1L2, SIRPA, SIRT5, SKAP1, SLA, SLC12A7, SLC14A2, SLC18A2, SLC1A3, SLC24A3, SLC25A42, SLC26A6, SLC26A8, SLC27A1, SLC28A3, SLC29A3, SLC2A3, SLC2A8, SLC2A9, SLC31A2, SLC35D3, SLC37A2, SLC38A2, SLC38A6, SLC38A7, SLC39A8, SLC44A1, SLC46A1, SLC46A2, SLC4A3, SLC4A4, SLC4A7, SLC4A8, SLC51A, SLC66A3, SLC6A19, SLC6A4, SLC71A2, SLC8A3, SLC9B2, SLCO4A1, SLCO4C1, SLFN12L, SLITRK4, SMAP2, SMARCAD1, SMARCD3, SMIM3, SMIM30, SMIM35, SMPDL3A, SNRPN, SNX20, SNX30, SNX33, SNX8, SOCS1, SOCS3, SOCS5, SOCS6, SORCS2, SORT1, SOX13, SPA17, SPAG6, SPAG8, SPARC, SPATA20, SPATC1, SPECC1L, SPIN3, SPIN4, SPINK8, SPINT1, SPN, SPOCD1, SPON2, SPRED1, SPRY1, SPTLC2, SPX, SQOR, SRGN, SSBP3, SSBP4, SSH2, SSRP1, ST18, ST3GAL3, ST3GAL5, ST6GALNAC3, ST6GALNAC6, STAB1, STAC, STIMATE, STIMATE-MUSTN1, STK3, STK39, STN1, STON2, STXBP2, SUCNR1, SULF2, SUSD3, SYCP2, SYNE1, SYNGR1, SYNJ2BP, SYT17, SYTL2, SYTL4, TAAR1, TAF7, TAFA2, TAGLN, TARBP1, TAX1BP3, TBC1D12, TBC1D13, TBC1D14, TBC1D19, TBC1D4, TBC1D8, TBC1D9, TBKBP1, TBX20, TBX21, TBXA2R, TCEAL9, TCN1, TCTN1, TCTN3, TDRD9, TDRP, TEDC1, TENM4, TFF3, TFPI, TGFB1I1, TGFBI, TGFBR1, TGFBR2, TGFBR3, THBS1, THEM6, THG1L, THRB, THUMPD2, TIAM1, TIFA, TIFAB, TIGIT, TIMM13, TIMM23, TIMM44, TIMP1, TIMP4, TIPARP, TLE1, TLN1, TLR2, TLR4, TLR5, TLR7, TMC4, TMED8, TMEM120A, TMEM169, TMEM176B, TMEM177, TMEM185B, TMEM200A, TMEM201, TMEM40, TMEM51, TMEM86A, TMEM8B, TMEM92, TMOD3, TNFAIP3, TNFRSF11A, TNFRSF18, TNFRSF21, TNFSF4, TNS3, TOGARAM2, TOR1B, TP53, TP53I13, TP53I3, TPCN1, TPK1, TPM4, TPPP3, TPRG1, TPST1, TRAFD1, TRAPPC5, TREML1, TREML2, TRIB1, TRIM16, TRIM22, TRIM25, TRIM40, TRIM59, TRIM7, TRIT1, TRMT5, TRPC1, TRPC6, TRPM2, TSEN54, TSHZ3, TSPAN14, TSPAN2, TSPAN33, TSPAN4, TSPAN7, TSPAN9, TSPO, TTC16, TTC22, TTC39C, TTC7B, TTYH2, TUBA4A, TUBB1, TUBGCP5, TULP3, TWSG1, TXNDC2, TYW5, UBE2E2, UBE2J1, UBFD1, UCK2, UGCG, ULK2, UMPS, UNG, UPK3A, UPP1, UROS, USP13, USP28, USP40, USP46, USP5, UST, VAMP3, VAV2, VCL, VEGFC, VNN1, VPS45, VPS9D1, VSIG8, VSTM1, VWA5A, VWF, VXN, WASF3, WDR17, WDR18, WDR49, WDR81, WDR86, WDR90, WFDC1, WHRN, WIPI1, WNK2, WNT10A, WNT2B, WSB1, XBP1, XCL1, XCL2, XCR1, XIRP2, XRCC3, XRN1, XYLT1, YIF1A, ZAP70, ZBTB16, ZBTB46, ZC2HC1A, ZC3H11A, ZC3H3, ZDHHC1, ZDHHC14, ZDHHC19, ZDHHC20, ZFHX3, ZFP64, ZFP69B, ZFYVE28, ZG16B, ZNF185, ZNF19, ZNF280B, ZNF287, ZNF300, ZNF304, ZNF385A, ZNF416, ZNF433, ZNF438, ZNF443, ZNF445, ZNF462, ZNF469, ZNF483, ZNF503, ZNF514, ZNF584, ZNF683, ZNF689, ZNF697, ZNF703, ZNF74, ZNF783, ZNF785, ZNF799, ZNHIT6, ZSCAN20
